Paper: PMC8311570
Source: Rummagene, which extracts columns of genes from supplementary tables. Genes are given as human symbols even where the study used another organism, and not in the table's order.

Column: v1.xml-Table_1-Gene_Symbol
Genes (12): ABLIM1 AR COIL EIF2S1 GOLPH3L GPD1L INSR LTF RABEP1 RYBP SOS1 ZNF395

Column: v1.xml-Table_3-Intronic_Intergenic
Genes (6): ATP11C BIRC6 DALRD3 GIPR IGF2 RNF130

Column: v1.xml-Table_4-Gene_Symbol
Genes (9): AMFR AQP1 ARF4 CAVIN1 CXCL10 NUAK1 PSMA2 SLC38A1 SOS1
